Paper: PMC12371101
Source: Rummagene, which extracts columns of genes from supplementary tables. Genes are given as human symbols even where the study used another organism, and not in the table's order.

Column: 41467_2025_63131_MOESM3_ESM.xlsx-Sup_Fig_7c-Protein_name
Genes (29): SYN1 VAMP2 STX5 PCLO VAMP1 STX7 SYT1 VAMP3 STX1B SYT13 STX6 BSN SNAP91 COMT GRIK4 GRIK1 STX1A SYT7 CPLX3 SNAP29 GRIK5 SV2A CPLX2 STX8 SLC1A4 CPLX1 SYN2 SLC32A1 SYN3
